Gene lists read by software from the paper's tables and supplementary files (Rummagene). Names were converted to human gene symbols, whatever the organism studied; row order is not kept.

Genes (883): ABCA8, ABCC1, ABCD3, ABHD15, ABO, ACAN, ACOT6, ACOXL, ACP3, ACSF3, ACSL4, ACSS3, ADA2, ADAM18, ADAMTS8, ADHFE1, ADRB2, AFG2B, AGFG1, AGTR2, AIFM2, AKAP9, ALAD, ALCAM, ALDH5A1, ALOX5, ALPK1, AMOTL2, AMPD2, AMPD3, ANK2, ANKRD36, ANKRD45, ANLN, ANO6, ANXA2, AP4S1, APPL2, ARGLU1, ARHGAP21, ARHGAP31, ARHGEF2, ARID5B, ARMCX4, ARPC2, ARPIN, ARSA, ARSD, ASB11, ASB13, ASB7, ASCL1, ASH1L, ATF7IP, ATG7, ATP1A1, AVEN, AVIL, AXIN2, AXL, B2M, B3GALT5, B3GNT7, B9D2, BAZ1A, BBS2, BCAT1, BICD1, BMP4, BMPR2, BNIP3, BOLL, BPHL, BRCC3, BRDT, BRI3, BSN, BTC, BTN2A2, BTN3A1, BTN3A3, C11orf65, C11orf86, C17orf100, C1RL, C1S, C1orf115, C5, C6orf47, CACHD1, CACNB4, CALCRL, CALHM2, CALM1, CAPN14, CASP8, CAST, CAVIN2, CCDC125, CCDC152, CCDC157, CCDC59, CCDC8, CCDC88C, CCIN, CCL26, CCNI, CCR9, CD276, CD300LG, CD58, CD8B2, CDADC1, CDC25C, CDH11, CDH17, CDK13, CDK4, CDKN3, CELF5, CENPQ, CEP126, CEP192, CFH, CFI, CFLAR, CHCHD4, CHI3L1, CHL1, CHML, CHRD, CHST3, CHST8, CHUK, CLCA2, CLEC10A, CLEC4M, CLHC1, CLIC5, CLIC6, CLSPN, CMTR1, CNNM4, CNPY4, COL11A1, COL14A1, COL4A1, COL4A2, COL4A3, COL4A4, COL6A1, COMMD10, COMMD6, COPZ2, CORO2A, COX17, COXFA4L3, CPEB1, CPN1, CPSF7, CRLS1, CRTC3, CSRNP1, CTSC, CTSL, CUL7, CWC15, CYP4F2, CYYR1, DAG1, DBN1, DBT, DCHS1, DCN, DDAH2, DDB2, DDR2, DDX1, DDX23, DDX25, DDX28, DDX60, DENND2D, DENND5B, DGKH, DHH, DIP2B, DLGAP1, DNAJA2, DNASE1, DNASE1L1, DOC2A, DPH7, DPM3, DPP4, DPYS, DPYSL3, DRC9, DRG1, DSG2, DSP, ECH1, ECHDC2, ECM1, EEF1A1, EIF3D, EIF3J, ELAC1, ELAPOR1, ELAVL2, EMC2, EMP3, EN2, ENAH, ENTREP3, EPCAM, EPHX2, EPM2AIP1, ERBB4, ERG28, ERLIN1, ERV3-1, ESYT1, EXOC1, EXOSC9, EXPH5, EXTL2, F2, F8, FADS1, FADS2, FAM114A1, FAM117B, FAM13C, FAM20A, FAM229A, FAT1, FBXL7, FCGRT, FEM1B, FGD4, FGF13, FHAD1, FHL2, FKBP7, FKTN, FLRT3, FLVCR1, FMNL2, FMO1, FMO4, FNDC3B, FNTB, FOXI1, FOXO3B, FRK, FSHR, FSTL5, FTO, FUBP3, FZD6, GABRA2, GABRG1, GAGE12J, GASK1B, GATA2, GATA6, GATAD1, GBP3, GCOM1, GDI2, GJA1, GKAP1, GLI3, GLIPR1L2, GLIS2, GLYATL2, GLYCTK, GNRH2, GNRHR, GPM6B, GPR137C, GPR176, GPR183, GPX8, GREB1, GRIA2, GRIK1, GRIK3, GRM1, GSTA1, GSTA3, GSTA4, GSTO2, GTSF1, GYG1, H2AJ, H2AZ1, HACD3, HAPLN1, HCAR2, HDAC7, HDIP1, HEATR6, HERC2, HES6, HEXB, HINT2, HK1, HMG20A, HMGA1, HMGA2, HMGN5, HNMT, HS2ST1, HSP90AA1, HSPA4, HSPG2, HTRA1, ID4, IFI44, IFIT1, IFNB1, IFNLR1, IFT81, IGDCC4, IKZF1, IL11RA, IL1A, IL32, IMMP1L, INA, ING3, INO80, INSIG1, INTS11, IPO13, IRF2, IRF2BP2, IRS4, IRX3, ITFG2, ITGA4, ITGB1, ITGB2, ITGB5, ITIH3, ITLN2, ITPA, ITPKB, IVD, IVNS1ABP, JAZF1, JCAD, KANK2, KAT6A, KBTBD7, KCMF1, KCNA4, KCTD8, KDM5A, KHNYN, KIAA0586, KIAA1191, KIAA1210, KIF11, KIF20B, KLF5, KLHL3, KLHL9, KLRK1, KMT2A, KRT28, KRTAP5-9, L3MBTL1, L3MBTL4, LAMA1, LANCL3, LATS1, LCP1, LDLR, LEPROT, LGALS3BP, LIMCH1, LONP2, LOXL1, LOXL4, LRRC14, LRRC32, LRRC37A, LRRC8B, LRRC8C, LRRK2, LRRN3, LRSAM1, LTB4R, LTBR, LUC7L3, LZTS1, MAD2L1, MAG, MAGED2, MALSU1, MAML1, MAML2, MAMLD1, MANSC4, MAP3K7, MAP7D2, MARCHF7, MARCHF9, MARCKSL1, MASP2, MAU2, MBIP, MBTPS1, MCCC1, MCEE, MCTP1, MDK, MED17, MED24, MED9, MEDAG, MEGF8, METTL1, MEX3A, MGARP, MGST3, MICU3, MIDN, MLXIP, MMRN2, MOBP, MORC1, MORC4, MOV10, MPPED2, MRPL16, MT-CO2, MT-CYB, MT-ND3, MT-ND5, MT-ND6, MTAP, MTCH1, MTCL2, MTFR2, MTMR11, MTTP, MUC1, MXRA7, MYBPHL, MYC, MYD88, MYL12B, MYL9, MYLK3, MYMX, MYO10, MYOZ1, MYSM1, MZF1, NACAD, NCAM1, NCCRP1, NCKAP5L, NDC80, NDUFV3, NEDD9, NEIL1, NFATC4, NFIC, NINJ2, NIPAL2, NKIRAS2, NKPD1, NME6, NMNAT2, NNT, NOPCHAP1, NOTCH2, NPNT, NPY2R, NPY5R, NR4A3, NREP, NRP1, NUFIP1, NUFIP2, NUP62CL, NUTF2, OBSL1, OPN3, OR10G4, OR11L1, OR2AJ1, OR2H2, ORAI3, OSBPL6, OSBPL7, OTOP3, OTX1, OXLD1, P2RX4, P3H2, P4HA1, PABPC5, PACSIN1, PADI6, PAIP1, PAK3, PANK4, PAQR8, PARP8, PARP9, PATZ1, PAXX, PCP4, PDE8A, PDLIM3, PDLIM7, PDP2, PDZD9, PDZRN3, PENK, PER1, PEX11G, PEX26, PEX7, PFDN2, PFDN4, PGAP6, PGLS, PGRMC1, PHF11, PHGDH, PIK3AP1, PIP4K2B, PJVK, PKIA, PLA2G1B, PLAAT3, PLEKHA6, PLEKHG2, PLEKHH2, PLEKHJ1, PLS3, PLSCR1, PLXDC2, PMEL, PNN, PNP, POGK, POLH, POM121, PON3, POPDC1, POU2F1, PPP1R12B, PPP1R13L, PPP1R15A, PPP1R15B, PPP1R2C, PPP1R7, PPP1R9A, PPP2CA, PRDX2, PRKAG2, PRKAR2B, PRKCA, PRND, PRNP, PROCA1, PROK2, PRR14L, PRRT1, PRSS35, PRTFDC1, PSMD10, PTAR1, PTGER2, PTGIS, PYCARD, RAB14, RAB34, RAB39A, RACK1, RAD52, RALGAPA2, RASL12, RASSF4, RASSF5, RASSF6, RBFA, RBM5, RBMS1, RBMX, RBP1, RBP7, RBPMS2, RCL1, REDIC1, REEP6, REST, RFX5, RGS12, RGS22, RGS8, RHOBTB1, RILPL2, RIT2, RNASE1, RNF123, RNF135, RNF5, ROCK2, RPL10A, RPL13A, RPL17, RPL3, RPL34, RPL41, RPL7L1, RPP21, RPP25, RPP30, RPS15A, RPS29, RPUSD2, RSPH3, RSPO2, RUNX1T1, RUSF1, RWDD2B, S100A10, S100P, SACK1H, SALL2, SALL4, SATB1, SCAMP5, SCARB2, SCD, SCGN, SCNN1D, SDHAF1, SEC11A, SEL1L3, SELENON, SEMA3C, SEMA4B, SEMA6D, SERINC1, SERPINB6, SERPINE2, SETD5, SETD7, SFTPC, SGCE, SGO1, SH2B1, SH3BP2, SH3BP4, SH3GL2, SH3PXD2A, SHC4, SHROOM1, SIGLEC16, SIPA1L2, SIX1, SKAP2, SLC15A5, SLC16A1, SLC16A9, SLC1A5, SLC22A4, SLC23A2, SLC24A5, SLC25A42, SLC25A5, SLC28A2, SLC2A11, SLC37A4, SLC38A1, SLC38A10, SLC38A8, SLC39A8, SLC44A4, SLC51A, SLC6A20, SLC7A3, SLMAP, SLN, SMARCC2, SMIM18, SNAPC1, SNCA, SNX12, SNX19, SORL1, SOX4, SP4, SPC25, SPIRE2, SPOP, SPTLC3, SRSF12, SRSF3, SSC4D, ST8SIA1, STARD8, STAT3, STK11IP, STK36, STOM, STON1, STX8, STXBP6, SUB1, SUOX, SYAP1, SYCN, SYNC, SYNDIG1, SYNE1, SYNJ2BP, SYT10, TADA3, TAF10, TAGLN, TAL1, TBC1D19, TDRD1, TEAD2, TECTA, TENM4, TET1, TEX13B, TGFB1I1, TGIF1, THAP11, THEM4, THEMIS2, THY1, TIA1, TICAM1, TIMP2, TKTL1, TLR3, TLX1, TM9SF1, TMCO4, TMCO6, TMEM106C, TMEM132A, TMEM140, TMEM192, TMEM225, TMEM233, TMEM38A, TMEM43, TMEM45A, TMEM63A, TMEM70, TMEM79, TMEM94, TMSB10, TMTC1, TNFAIP1, TNFAIP2, TNNC2, TNNT1, TOB2, TOP3A, TOR1AIP1, TOR1B, TPD52L3, TPM2, TRABD2A, TRANK1, TRDMT1, TREX2, TRIM16, TRIM25, TRIM27, TRIM4, TRIP10, TRPC1, TRPC3, TSKS, TSPAN12, TSPAN7, TSPO, TTC14, TTC3, TTC34, TTC8, TTLL3, TTPA, TUBA1A, TUBB, TUBGCP3, TVP23A, TWNK, TYRO3, TYW2, UBE2E2, UBE2G2, UBE2L6, UBE2V2, UBQLNL, UCKL1, UCP2, UGDH, UGGT2, ULBP2, ULBP3, ULK4, UNC13C, UPF3B, UPP1, UROD, USH1G, USP45, VASH1, VASH2, VIM, VKORC1, VRK1, WASF3, WDR17, WDR31, WDR35, WDR45, WSB1, YJEFN3, ZBED11, ZBED3, ZBTB10, ZBTB18, ZBTB20, ZBTB5, ZC3H12B, ZC3HAV1L, ZFP3, ZFP90, ZKSCAN1, ZMAT1, ZMYM3, ZNF12, ZNF135, ZNF160, ZNF169, ZNF175, ZNF18, ZNF234, ZNF280C, ZNF32, ZNF331, ZNF334, ZNF343, ZNF385D, ZNF431, ZNF454, ZNF491, ZNF512, ZNF514, ZNF585B, ZNF606, ZNF655, ZNF66, ZNF671, ZNF674, ZNF700, ZNF708, ZNF75D, ZNF780B, ZNF791, ZNF805, ZNF83, ZNF845, ZNRF3
Column: 41467_2024_51185_MOESM6_ESM.xlsx-SU_4C-adult_primordial_vs_primary_set_5

Genes (194): ABCA8, ACVRL1, ADA2, ADAMTS12, ADHFE1, ADO, ADRA2A, AGER, AMY2B, ANXA3, APBB1, APOBEC3G, ARHGEF40, ARMC12, ARMCX4, ASB13, ATP6V0A2, BCKDK, BORA, BRMS1L, C1QTNF3, C1orf141, C2CD2, CAND2, CAPS2, CASK, CCER1, CDA, CDADC1, CDK10, CDKN2C, CDR2L, CHST10, CLRN1, COL5A2, COPZ2, CRADD, CREG2, CXCL3, CXXC5, CYB561A3, CYLC2, CYP4X1, DDO, DENND2B, DGKH, DHH, DHRS2, DHX8, DSG3, EDNRB, EFHB, ELF4, ENO2, EOLA2, EPOR, ERAL1, ERLN, FABP3, FADS2, FAM240A, FBXO4, FGF20, FRAT2, FREM3, FUOM, GALR1, GASK1A, GJA5, GLIPR1L2, GLRB, GPBP1L1, GPC4, GPR183, GPX7, GRK5, GRXCR1, GSPT2, GUCY1A2, H4C11, HSBP1L1, HSD17B12, HSF4, IFIT5, IFT46, IRF4, ITLN1, IYD, KIF20A, L3MBTL1, LAMA1, LAYN, LCNL1, LDLR, LIMCH1, LPP, LRRTM3, LTB4R, MAML1, MAMLD1, MAP3K14, MAST3, MCM10, MINAR1, MMP28, MOBP, MSRB3, MTMR8, MYD88, MYLK4, NDP, NEDD9, NME9, NPY1R, NRBP2, OSGIN1, OSGIN2, OXCT1, P2RX5, PABIR3, PBLD, PCP4, PDZD2, PLAAT4, PLEKHH1, PLXNA2, PPAN, PPP1R17, PPP1R9A, PRKAR2B, PRR3, PRRX1, PTGER2, PTGES3L, RBAK, REP15, RFX8, RGS17, RIPOR1, RRM2, SCEL, SCG5, SCGN, SCN2A, SDHD, SERTAD2, SGPL1, SIRAL1, SLC16A1, SLC22A9, SMCR8, SNCA, SOWAHC, SPACDR, SPRR2B, SRPX, SSTR5, STAT6, STMN3, STON1, STX1A, SYCE3, SYDE2, SYT9, TAS2R5, TBC1D16, TMEM126B, TMEM167A, TMEM171, TMEM225, TMEM37, TMEM52, TMSB4X, TNFSF15, TNFSF9, TOE1, TRERF1, TRIB1, TRNAU1AP, TTC8, TWSG1, UQCRC1, UROD, WNT11, ZBTB25, ZDHHC24, ZHX1-C8orf76, ZNF233, ZNF251, ZNF429, ZNF621, ZNF630, ZNF708, ZNF865
Column: 41467_2024_51185_MOESM6_ESM.xlsx-SU_4C-child_primordial_vs_primary_set_1

Genes (1242): ABCA8, ABCA9, ABCG4, ABHD4, ABITRAM, ABLIM3, ABO, ACBD5, ACO2, ACP3, ACSL4, ACSM3, ACSS3, ACTRT1, ACYP1, ADA2, ADAM17, ADAMTS12, ADAMTS16, ADAMTS5, ADGRF3, ADPGK, ADRA2A, ADRB2, AGER, AGO3, AGPAT4, AGTR2, AHCYL2, AHNAK, AIF1L, AKAP12, AKR1C1, ALCAM, ALDH1B1, ALDH2, ALDH9A1, ALOX5, AMER3, AMH, AMHR2, AMOTL2, ANAPC4, ANGPTL5, ANKRD23, ANKRD36, ANKRD36B, ANKS1A, ANO6, ANP32E, ANXA4, AP1M1, AP1M2, APBB1, APOBEC3C, APOBEC3F, APOBEC3G, APOL6, APOOL, APP, APPBP2, APPL2, AQP11, AQP5, ARC, ARGLU1, ARHGAP42, ARHGDIB, ARHGEF17, ARID5A, ARID5B, ARIH1, ARL4D, ARL5C, ARMCX2, ARMCX5, ARNT2, ARPIN, ART3, ASB13, ASH1L, ASS1, ATP10A, ATP1A1, ATP1A4, ATP1B2, ATP6V0E2, ATP8B2, ATPSCKMT, AURKC, AXL, B2M, B3GNT7, BAAT, BARHL1, BAX, BBS10, BCAT1, BCKDK, BCL10, BCL2, BCO2, BCS1L, BEX1, BEX2, BEX3, BEX4, BHMT, BICD1, BLCAP, BMPR1A, BMPR2, BPNT2, BRMS1L, BTC, BTD, BTN2A1, BTN3A1, C19orf73, C1QL2, C1QTNF3, C1QTNF7, C1R, C1RL, C1S, C1orf115, C1orf141, C1orf159, C1orf198, C1orf74, C22orf31, C2CD2, C3AR1, C3orf62, C8orf34, C8orf48, CA11, CABYR, CACNG1, CALD1, CALHM2, CAMKMT, CAPN13, CAPN6, CAPNS1, CARD16, CASD1, CAVIN1, CBLN3, CBX5, CCAR2, CCDC157, CCDC28B, CCDC69, CCDC83, CCK, CCKBR, CCL3L3, CCND1, CCNF, CCNG1, CCNJL, CCSAP, CD200R1, CD22, CD276, CD44, CD63, CD83, CD84, CDADC1, CDC26, CDC40, CDK10, CDK19, CDYL, CEBPG, CEBPZOS, CECR2, CEP112, CERS5, CFAP119, CFAP184, CFAP300, CFAP74, CFAP91, CFH, CFHR1, CFI, CFLAR, CHCHD5, CHGB, CHL1, CHML, CHMP4C, CHRD, CHRM3, CHRND, CHST12, CHST14, CIITA, CLCN3, CLDN1, CLEC4C, CLEC4M, CLIC1, CLIC6, CLIP3, CLMP, CLVS1, CMBL, CMTM3, CMTM6, CMTM7, CNN3, COL14A1, COL4A1, COL4A2, COL4A3, COL4A4, COL6A1, COLEC11, COLEC12, COMT, CPA4, CPD, CPNE8, CPT1A, CRABP1, CRACR2A, CRB3, CREB3L2, CREG2, CRELD1, CRLF1, CSNK1G1, CSRNP3, CST3, CSTL1, CTNND1, CTPS2, CTSL, CTSO, CUL7, CXCL10, CXCR1, CYLD, CYP19A1, CYP1B1, CYP20A1, CYP2A6, CYP2C8, CYP2W1, CYP4B1, CYP4F11, CYRIA, CYYR1, DAB2, DAG1, DALRD3, DAND5, DAPK1, DBN1, DBT, DCAKD, DCLK1, DDAH1, DDAH2, DDX60, DELE1, DENND5B, DET1, DFFA, DGKB, DHH, DHRS1, DHX32, DIRAS3, DIS3L, DMRTC2, DNAAF5, DNAAF9, DNAI4, DNAJB4, DNAJB9, DNAJC12, DNAJC25, DNAJC27, DNAL1, DNALI1, DNTTIP1, DOCK10, DOCK3, DOK6, DPF3, DPT, DPYSL3, DQX1, DRC8, DSE, DSG2, DSP, DTX3L, DUSP6, DYNLT3, ECE1, EDEM1, EDN3, EDNRB, EFEMP1, EFEMP2, EFNB2, EFS, EGR1, EIF4A3, ELMOD3, EMSY, EMX2, ENC1, ENKD1, ENPP2, ENPP3, EPDR1, EPHA5, EPHA7, EPHX3, EPM2AIP1, EPOR, ERAP2, ERCC4, ERCC6L2, ERLN, ERMP1, ESPL1, ESRRB, ETNK2, EXT1, F10, FADS2, FAM110C, FAM111A, FAM120B, FAM13C, FAM186A, FAM186B, FAM194C, FAM20A, FAM217A, FAM81B, FAM86B1, FAM90A1, FAS, FBLN1, FBP1, FBXL2, FBXL8, FBXO31, FBXO33, FBXO36, FBXO4, FBXW5, FCRL6, FEM1B, FFAR4, FGD4, FGF12, FGF20, FGR, FHL1, FHL2, FIG4, FIGN, FILIP1L, FKBP9, FKBPL, FLRT2, FLRT3, FLT3, FMR1NB, FNDC3B, FOLR1, FOXL2, FOXL2NB, FRMD8, FRRS1, FRRS1L, FSCN1, FSIP2, FYCO1, FZD2, GABBR1, GABPB2, GABRB1, GALNT14, GARIN5A, GAS6, GASK1B, GATA4, GATA6, GATM, GBP4, GDAP1L1, GDF2, GDF3, GET1, GHR, GJA1, GJA8, GLRB, GLT8D1, GNB1L, GNMT, GNRHR, GOLGA8A, GOLGA8B, GOLM2, GPATCH2L, GPBAR1, GPC4, GPC5, GPR119, GPR17, GPR45, GPR52, GPR61, GPRASP2, GPRIN3, GPX1, GPX7, GREM1, GRIN3B, GRXCR1, GSDMB, GSN, GSPT2, GSTA4, GTPBP3, GUSB, H2AC7, H3C3, H4C4, H6PD, HBG2, HDAC10, HEG1, HELB, HES1, HEYL, HGSNAT, HHIPL1, HIF3A, HINT3, HIPK1, HK1, HLA-A, HLA-B, HLA-C, HLA-E, HMG20A, HMGN3, HNRNPA0, HOPX, HPGDS, HRCT1, HRH1, HS3ST1, HSD17B1, HSD17B12, HSPA13, HSPG2, HTRA1, HTT, IARS2, ICMT, ID4, IFI16, IFI27L2, IFI30, IFI35, IFI6, IFIH1, IFIT5, IFITM10, IFITM2, IFITM3, IFNA17, IFNGR2, IFT74, IGF2R, IGFBP5, IGFBP7, IGFL4, IGIP, IGSF3, IGSF5, IL11RA, IL12RB2, IL6R, IL7R, IMPG1, INAVA, ING5, INHBB, INKA2, INTS10, INTU, IQCF2, IRF2BP2, ISYNA1, ITFG1, ITGA2, ITGA5, ITGB1, ITGB3, ITGB5, ITLN1, ITLN2, ITM2B, ITPR2, JCAD, JRK, JRKL, KANSL1L, KANSL2, KAT6A, KCND2, KCNH2, KCNJ13, KCNMB3, KDF1, KDM4E, KDSR, KIAA0753, KIF19, KIF1A, KIF21A, KIRREL1, KLB, KLF3, KLHDC1, KLHDC8A, KLHDC8B, KLHL13, KLHL28, KLHL34, KLHL42, KLHL9, KLRC3, KLRG1, KLRK1, KRCC1, KRT31, KRTAP10-3, LAMA1, LAMB1, LAMB2, LAMP5, LAPTM5, LARS2, LASP1NB, LATS1, LCA5, LCNL1, LDLR, LDOC1, LEMD1, LENG8, LGALS3BP, LGR4, LIG4, LIMCH1, LIMK2, LIPA, LIPH, LMAN1, LMBR1, LMLN, LMOD1, LMX1A, LOX, LOXL1, LOXL4, LPL, LPP, LRATD1, LRP1, LRP10, LRRC70, LRRN2, LRRTM3, LTB4R2, LURAP1L, LY75, LYPD5, LYSET, MAD2L2, MAGEB6, MAGED2, MAGEF1, MAGEH1, MAL, MAML1, MAMLD1, MAOA, MAOB, MAP3K5, MAP3K7, MAP3K7CL, MAPKAPK3, MARCHF4, MARCKSL1, MARVELD1, MATCAP1, MATCAP2, MBL2, MBOAT1, MBTPS1, MBTPS2, MCC, MCFD2, MCL1, MEIOSIN, MEMO1, METTL1, METTL22, METTL24, MFAP2, MFSD11, MGARP, MIB1, MINAR1, MIS12, MISP3, MLXIP, MMP23B, MOBP, MOV10, MRC2, MRM1, MROH5, MROH6, MRPS9, MS4A3, MSI2, MSRB3, MT1E, MT1F, MTCL2, MTHFD1, MTHFD2, MUC5AC, MYBPC3, MYCN, MYH4, MYL6, MYL9, MYLK3, MYO1D, MYO5C, MYO7B, MYORG, MYRF, N4BP2L1, NAB2, NAGS, NAP1L2, NAV1, NAXD, NDP, NDUFAF5, NEDD9, NEMP1, NEURL2, NFE2L3, NFKB1, NFKBIE, NID1, NLRX1, NME8, NOD2, NOTCH2, NPDC1, NPHP3, NPHP4, NPY1R, NQO2, NR1H4, NR5A1, NRARP, NRBP2, NRIP1, NRP1, NRSN2, NSMCE3, NT5C2, NUBPL, NUP210, NUP62CL, OBSL1, OGA, OGG1, OGT, OMD, OR10H5, OR14A2, OR1N2, OR2G6, OR2L8, OR51Q1, OR52N1, OR6A2, OR7A17, OR9Q2, P2RX4, P2RX7, P2RY6, PABIR3, PAG1, PAGE2B, PAK3, PAPOLG, PAPSS2, PARD3B, PARM1, PARP9, PATE2, PBK, PBLD, PBX4, PCDH17, PCDHA6, PCDHB3, PCDHGA6, PCDHGC5, PCK2, PCMTD1, PCP4, PCYT1B, PDE6A, PDE7B, PDE8A, PDGFC, PDGFRB, PDIA2, PDK4, PDLIM4, PEAR1, PEG10, PEG3, PEX16, PFKM, PGRMC1, PHF10, PHF11, PHF3, PHGR1, PIGV, PIGX, PIMREG, PIP4K2B, PKD2, PKIA, PLAAT4, PLAC1, PLAT, PLCXD2, PLD1, PLEKHG2, PLEKHG4B, PLOD1, PLOD2, PLP2, PLPP5, PLPPR3, PLS3, PLSCR2, PLXDC2, PMP22, PMS1, PNPLA3, POGLUT3, POLR2E, POLR3GL, POU1F1, PPEF1, PPIP5K1, PPP1R13L, PPP1R14D, PPP1R1A, PPP1R26, PPP4R4, PPT1, PRAM1, PRH1, PRIMPOL, PRKACB, PRKAR2B, PRKCI, PRKD1, PRMT8, PROCR, PROK1, PRR23E, PRR3, PRRC2B, PRSS16, PRSS23, PSENEN, PSME3, PSMG3, PSORS1C1, PTGDS, PTGER2, PTPRA, PTPRZ1, PTRH2, PUDP, PURA, PUS7L, PWWP2B, PWWP3B, PXT1, PYCARD, PYDC1, RAB32, RAB39B, RAB3B, RABGAP1L, RABGGTB, RAD51D, RAET1E, RALGDS, RAMP2, RAP2B, RASL12, RB1, RBAK, RBCK1, RBL1, RBM3, RBM43, RBMXL1, RBP1, RCC1L, RCN1, RDH8, REEP1, REEP6, RELB, REP15, REPIN1, REST, RFX8, RGN, RGP1, RGS17, RHBDF1, RHCG, RHOBTB1, RHOBTB3, RHOT1, RHOXF1, RIMKLB, RIMS3, RIMS4, RIPK1, RIPOR1, RNASE1, RNF130, RNF135, RNF148, RNF175, RNF207, RNF217, RNF5, RPA4, RRAD, RRAGD, RRM2, RSPH14, RSPH4A, RSPO3, RTL6, RTP2, RUBCN, RUMY1, RUNDC3A, RWDD2B, RXFP1, S100A16, S1PR1, SAMD9L, SANBR, SAT2, SBDS, SCAF11, SCD, SCD5, SCG2, SCG5, SCGN, SCMH1, SDC4, SDHD, SDR9C7, SDS, SEC14L1, SEC14L4, SEC16A, SEC24C, SELENOV, SEMA3B, SEMA4G, SEPTIN6, SERBP1, SERPINA6, SERPINE2, SERPINH1, SETD5, SFRP4, SFXN2, SGCE, SGMS1, SH3BGRL, SH3BP4, SH3PXD2A, SHC2, SHPRH, SIAH3, SIGLEC11, SIGLEC16, SIPA1L2, SLAMF8, SLC12A3, SLC16A1, SLC16A4, SLC16A5, SLC1A4, SLC22A13, SLC22A17, SLC22A2, SLC22A31, SLC22A8, SLC25A27, SLC25A41, SLC25A42, SLC25A45, SLC27A6, SLC2A10, SLC2A14, SLC2A7, SLC35A5, SLC35F2, SLC35F5, SLC35G2, SLC35H1, SLC38A1, SLC39A14, SLC39A8, SLC44A2, SLC44A5, SLC45A1, SLC7A6, SLIT1, SLITRK4, SMARCA1, SMARCD3, SMCR8, SMG8, SMIM14, SMIM17, SMIM24, SMIM28, SMIM8, SMO, SMOC1, SMPDL3B, SNX7, SOBP, SOCS5, SOWAHC, SOX7, SP4, SPA17, SPACDR, SPARC, SPATA18, SPATA31F3, SPDYE6, SPIN2A, SPINK1, SPMIP2, SPO11, SPRR2F, SPTLC2, SRD5A1, SRD5A2, SRPX, SRSF4, SSTR3, STAT6, STEAP2, STMN3, STMP1, STON1, STON2, STRIP1, SULF2, SULT1C4, SUMO4, SUN3, SUSD2, SUSD3, SYDE2, SYNDIG1, SYNE1, SYNGR1, SYNJ2BP, SYNPO2, SYT11, SYT3, TAAR6, TACR1, TAP1, TAPBP, TARS1, TBC1D9, TBCEL, TBX6, TCEA3, TCEAL2, TCEAL9, TCERG1L, TCN1, TCTN3, TECTB, TENM4, TET1, TFRC, TGIF1, TGIF2LX, THAP5, THEMIS2, THTPA, TIAL1, TIMP1, TIMP2, TIMP3, TINAGL1, TIRAP, TM7SF2, TMC2, TMCO1, TMED6, TMEM120A, TMEM161B, TMEM176A, TMEM176B, TMEM186, TMEM216, TMEM271, TMEM63A, TMEM65, TMEM79, TMEM81, TMEM98, TMPRSS11E, TMSB10, TMSB4X, TMTC1, TMTC3, TMUB2, TNFAIP1, TNFRSF13C, TNFRSF1A, TNNI3, TNS1, TNS3, TOGARAM1, TPM4, TPST1, TRABD2A, TRANK1, TRDMT1, TRERF1, TRIB1, TRIM22, TRIM50, TRIM9, TRIP6, TRIQK, TRIT1, TRO, TRPC1, TRPC6, TRPM8, TRPT1, TRPV3, TSC22D3, TSEN15, TTC7A, TTC8, TTI1, TTLL11, TTLL3, TTN, TUBA1A, TUBA4A, TUBB2A, TUBB2B, TUFT1, TUG1, TULP2, TWSG1, TYRO3, TYW1, UBE2A, UBE2D4, UBIAD1, UBXN2A, UBXN8, UCN, UNC119B, URGCP, UTRN, UVSSA, VASH1, VASH2, VASN, VEGFA, VGLL3, VIM, VIPR1, VIT, VPS26C, VPS39, VSTM1, VSTM4, VWA5A, VWC2, WASF3, WASHC3, WDR19, WDR6, WDR74, WFDC10B, WFDC8, WFDC9, WHR1, WIF1, WIPF3, WNT6, WRNIP1, WSB1, WSCD2, WT1, XYLT2, YIPF4, YJEFN3, ZAP70, ZBED11, ZBTB1, ZBTB20, ZBTB26, ZBTB4, ZBTB40, ZC3HAV1, ZC3HAV1L, ZCCHC13, ZCCHC14, ZCCHC3, ZDHHC12, ZDHHC16, ZDHHC20, ZFTA, ZMAT4, ZMIZ1, ZMYND10, ZNF135, ZNF138, ZNF141, ZNF154, ZNF17, ZNF175, ZNF189, ZNF2, ZNF222, ZNF225, ZNF227, ZNF230, ZNF25, ZNF254, ZNF286A, ZNF32, ZNF334, ZNF37A, ZNF398, ZNF420, ZNF429, ZNF436, ZNF449, ZNF491, ZNF506, ZNF511, ZNF514, ZNF543, ZNF544, ZNF547, ZNF551, ZNF577, ZNF582, ZNF587, ZNF592, ZNF596, ZNF605, ZNF606, ZNF623, ZNF624, ZNF627, ZNF630, ZNF66, ZNF669, ZNF671, ZNF680, ZNF716, ZNF737, ZNF75A, ZNF75D, ZNF764, ZNF776, ZNF789, ZNF792, ZNF793, ZNF8, ZNF83, ZNF841, ZNF891, ZNHIT1, ZNRF3, ZSCAN23, ZSCAN31, ZSWIM5
Column: 41467_2024_51185_MOESM6_ESM.xlsx-SU_4C-child_primordial_vs_primary_set_2

Genes (1305): AASS, ABCA8, ABHD6, ABL2, ABO, ACAN, ACKR3, ACOT11, ACOX2, ACOXL, ACP3, ACSL4, ACSM1, ACSM3, ACSS2, ACSS3, ACTL7B, ACVR1C, ACYP1, ADA2, ADAM12, ADAMTS1, ADAMTS12, ADAMTS16, ADAMTS5, ADCK1, ADGRB2, ADH5, ADHFE1, ADM2, ADRA2A, AGA, AGO3, AGPAT4, AHNAK, AIF1L, AIG1, AKAP12, AKNA, AKR1C1, ALCAM, ALDH2, ALKBH3, ALOX5, ALPK3, AMER1, AMH, AMHR2, AMOTL2, AMPD3, ANG, ANK2, ANKRD22, ANKRD30A, ANKRD36, ANKRD6, ANKS1A, ANP32E, ANTXR2, ANXA4, AP4M1, AP4S1, AP5M1, APAF1, APBB1, APBB3, APOBEC3C, APOBEC3F, APOBEC3G, APOL1, APOL2, APOL6, APOOL, APPL2, AQP11, AR, ARHGAP21, ARHGAP23, ARHGAP28, ARHGAP31, ARHGEF40, ARID5A, ARID5B, ARLN, ARMCX2, ARMCX4, ARPIN, ARRB1, ARRDC3, ARSB, ASAP3, ASB13, ASB6, ASTN1, ATAT1, ATP10D, ATP1A1, ATP1B2, ATP7B, ATPSCKMT, ATXN7L3, AURKC, AVIL, AXL, B2M, B3GNT7, BACE1, BBLN, BCAM, BCAR3, BCAT1, BCL2, BCL2L2, BCL9, BCO2, BDH2, BEX1, BEX2, BEX3, BEX4, BEX5, BICD1, BICDL1, BIRC3, BLOC1S4, BLVRB, BMP4, BPNT1, BPNT2, BRPF3, BST1, BST2, BTBD3, BTBD7, BTC, BTD, BTG2, BTN2A1, BTN2A2, BTN3A1, BTN3A2, C11orf96, C14orf93, C17orf100, C1QTNF7, C1R, C1RL, C1orf115, C1orf141, C1orf198, C2CD2, C3orf62, C5orf15, C5orf24, CA11, CAB39L, CACHD1, CACNB1, CACNB3, CALD1, CALHM2, CAMTA2, CAP2, CAPS2, CARD16, CARD8, CARF, CARS2, CASKIN2, CBX6, CCDC181, CCDC184, CCDC191, CCDC28B, CCDC69, CCKBR, CCL22, CCND2, CCNJL, CCNL1, CD200, CD22, CD276, CD44, CD63, CD74, CDADC1, CDC40, CDC42SE1, CDH23, CDH4, CDK10, CDK19, CDK4, CDK5RAP1, CDKN1A, CDO1, CENPB, CERK, CES2, CFAP53, CFAP70, CFAP77, CFAP91, CFH, CFHR1, CFI, CFLAR, CHL1, CHMP4C, CHRD, CHRM3, CHST1, CHST14, CHST3, CHST8, CIAO3, CIITA, CLDN1, CLEC4M, CLIC1, CLIC5, CLIC6, CLIP3, CMBL, CMTM3, CMTM7, CNGB3, CNN3, COG7, COL14A1, COL2A1, COL4A1, COL4A2, COL4A3, COL5A2, COL6A1, COQ5, CORO1C, CPNE8, CRABP1, CREB3L1, CREB3L2, CREG2, CRIPTO, CRLF3, CSRNP3, CSRP1, CST3, CTDSP1, CTNNA3, CTNNAL1, CTNND1, CTPS2, CTRB1, CTSK, CTSO, CUL7, CX3CR1, CYB561, CYB5R5, CYBRD1, CYP11A1, CYP39A1, CYP3A4, CYP3A5, CYRIA, CYYR1, D2HGDH, DAB2, DAG1, DALRD3, DAPK1, DBH, DCBLD2, DCLK1, DCPH1, DCTD, DDAH2, DDIT3, DDR2, DDX17, DDX25, DDX39B, DDX60, DENND10, DENND2D, DENND6A, DGKH, DGLUCY, DHFR2, DHH, DHRS4L2, DHTKD1, DHX32, DHX35, DLG3, DLGAP1, DMRTC2, DNAAF9, DNAI4, DNAJB4, DOCK10, DOK4, DPAGT1, DPF3, DPH7, DPP4, DPY19L1, DPY19L4, DPYSL2, DPYSL3, DRAM1, DRC2, DRC8, DRG1, DSC3, DSE, DSEL, DSP, DSTYK, DTX3, DTX3L, DUSP23, DUSP6, DYNLT3, E2F7, ECE1, EDEM1, EDNRB, EEF1A2, EFEMP1, EFEMP2, EFHD2, EFNA1, EFNA3, EFNB2, EFS, EGFR, EGR2, EGR3, EHD2, EID1, EID2B, EIF1AD, EIF2B2, ELAPOR1, ELF4, ELMOD3, EMX2, ENC1, ENDOD1, ENO2, ENPP4, EPB41L1, EPDR1, EPHA7, EPM2AIP1, EPPK1, ERAP1, ERAP2, ERI2, ERLN, ERMAP, ERV3-1, ESR1, ETFBKMT, ETNK1, EXD2, EYA4, F5, FABP3, FADS2, FAH, FAM110C, FAM13C, FAM168A, FAM20C, FAM47E, FAXC, FBP1, FBXL20, FBXW5, FFAR1, FGFR1, FHL1, FHL2, FILIP1L, FKBP7, FKBP9, FKRP, FLRT2, FLT1, FMNL2, FOS, FOXK1, FOXL2, FOXL2NB, FOXO3B, FRAT2, FRRS1L, FRS2, FRY, FSCN1, FSHR, FST, FSTL1, FTCD, FUT9, FYCO1, GABBR1, GABRA5, GADD45G, GADD45GIP1, GALK2, GALM, GALNT10, GALNT17, GALNT7, GAS6, GASK1B, GATA4, GATA6, GATAD1, GATM, GBP1, GBP4, GBP5, GCOM1, GDI1, GDPD1, GHR, GJA1, GJA5, GLI3, GLIPR2, GLS, GLYATL1, GNPAT, GOLM2, GON7, GPATCH2L, GPC4, GPD1L, GPR161, GPR22, GPR63, GPRASP2, GPRC5B, GPRIN3, GPS1, GPX7, GREM1, GRIK1, GRK5, GSDMD, GSN, GSTA4, GSTO2, GUCY1A2, GUSB, GXYLT2, GYPC, H2BC11, H4C3, H6PD, HACD3, HACD4, HBB, HBS1L, HDAC5, HDAC6, HDAC7, HEATR6, HEG1, HEMK2, HES1, HEXD, HEY1, HEY2, HEYL, HIF1AN, HIF3A, HIPK3, HIVEP2, HK1, HK2, HLA-A, HLA-B, HLA-C, HLA-DOA, HLA-DPA1, HLA-DRA, HLA-E, HMGN1, HNRNPR, HOPX, HOXD10, HRH1, HS3ST1, HS6ST1, HSD17B1, HSPA6, HTRA1, HUNK, HYKK, IDNK, IFFO1, IFI27, IFI27L2, IFI35, IFI44, IFI44L, IFI6, IFIH1, IFIT1, IFIT2, IFIT5, IFITM2, IFITM3, IFRD1, IFT172, IFT57, IGDCC4, IGFALS, IGFBP2, IGFBP5, IGFBP7, IGIP, IKZF2, IL11RA, IL4R, IL6R, IL6ST, ING1, INHA, INHBB, IQUB, IRAK1, IRF2, IRS1, IRX2, IRX5, ISG20L2, ISYNA1, ITGA2, ITGAV, ITGB1, ITGB3, ITGB8, ITM2B, ITPA, ITPKB, ITPR2, ITPRIP, JADE2, JCAD, JRKL, JUN, JUNB, KANK4, KANSL1L, KCNJ3, KCNK1, KCNT1, KDM7A, KEAP1, KIAA0040, KIAA1217, KIF17, KIF1A, KIF21A, KIRREL1, KLF3, KLF8, KLF9, KLHDC1, KLHDC8A, KLHDC8B, KLHL26, KLHL4, KLRC4-KLRK1, KLRK1, KMT2A, KRCC1, KRT8, L3MBTL1, L3MBTL4, LACTB, LAMA1, LAMB2, LAMP5, LARP6, LAYN, LCAT, LCN12, LCP2, LDHB, LDLR, LGALS3, LGR4, LIN28B, LIN7A, LITAF, LIX1L, LMAN1, LNX1, LONP1, LOX, LPCAT4, LPP, LRATD1, LRP1, LRP10, LRP12, LRP4, LRRC2, LRRC37B, LRRC75B, LRRK2, LRRN2, LURAP1L, LY75, LYSMD3, MAFB, MAGED1, MAGED2, MAGEF1, MAGEH1, MAGOHB, MAML1, MAMLD1, MAOA, MAOB, MAP3K13, MAP3K3, MAP3K5, MAP3K7, MAPKAPK3, MAPKBP1, MARCKS, MARVELD1, MATCAP2, MATN2, MBD1, MBD5, MBNL2, MCFD2, MECR, MEGF6, MEX3A, MEX3B, MFAP2, MFSD12, MGARP, MGAT1, MGAT4C, MICU3, MID1IP1, MIGA2, MIMS2, MINAR1, MINDY1, MINK1, MIS12, MKRN1, MKX, MLH3, MLLT11, MMD, MOB3C, MOBP, MOCS1, MORN4, MPP3, MPPED2, MR1, MRC2, MRPL16, MRPL55, MSANTD2, MSANTD4, MSI1, MSRB1, MSRB3, MSTN, MT1E, MTARC1, MTARC2, MTCL2, MTERF1, MTHFD1, MTTP, MUC2, MX1, MYC, MYCN, MYD88, MYH9, MYL9, MYLK3, MYO10, MYO1D, MYRF, MYZAP, MZF1, N4BP2, N4BP2L1, NAB2, NALF1, NAV1, NBDY, NBPF14, NCOR2, NCR3LG1, NDN, NDP, NECTIN1, NEDD9, NEK9, NEMP2, NEURL1, NFATC1, NFE2L1, NFE2L2, NHSL3, NID1, NINL, NKIRAS1, NLE1, NMI, NMRK1, NOTCH3, NOTCH4, NPDC1, NPEPPS, NPHP1, NPRL2, NPY2R, NR1H2, NR1H4, NR2E1, NRARP, NRP1, NRP2, NRSN2, NTN4, NUDT1, NUDT17, NUP210L, OAS3, OBSL1, OCIAD1, OCIAD2, OGN, OLFML2A, OPALIN, OPTN, OR4D5, ORAI2, OSBPL11, OSCP1, OSGIN1, OSGIN2, OVGP1, P2RX1, P3H1, P3H4, P4HTM, PABIR2, PABPC5, PAK3, PAM, PANK4, PAPPA, PAPSS2, PAQR8, PARD3B, PARD6G, PARM1, PARP14, PARP9, PBK, PCDH17, PCED1B, PCYOX1, PDE2A, PDGFC, PDGFRB, PDIA5, PDK4, PDLIM2, PDP2, PDZD2, PDZRN4, PEAR1, PEG3, PEPD, PEX6, PF4, PFKFB2, PGM1, PGRMC1, PHF12, PHGDH, PHYHIPL, PHYKPL, PIGBOS1, PIK3IP1, PINLYP, PKD2, PKIA, PLAAT3, PLAAT4, PLAT, PLCH1, PLCXD2, PLEKHA2, PLEKHA4, PLEKHG2, PLEKHH1, PLEKHH2, PLOD2, PLP2, PLPP5, PLS3, PLSCR1, PLSCR2, PLTP, PLXDC2, PLXNA2, PLXNB1, PMEL, PNRC1, POFUT1, POGLUT1, POGLUT3, POLH, POLR2E, PPARA, PPM1L, PPOX, PPP1R12B, PPP1R13L, PPP1R1A, PPP1R26, PPP2R2C, PPP2R3A, PPP4R1, PPT1, PRCD, PRDM5, PRH1, PRKACA, PRKACB, PRKAR2B, PRKCB, PRKD1, PRMT6, PRR14L, PRR15, PRR16, PRR3, PRRC2B, PRRT1, PRRX1, PRSS23, PRTFDC1, PRUNE2, PSMB8, PSME2, PTCH1, PTGDS, PTGER2, PTGER3, PTGER4, PTGIS, PTPN11, PTPN9, PTPRA, PTPRZ1, PTRH2, PTTG1, PUDP, PURB, PURG, PWWP3A, PYCARD, PYDC1, QPRT, QTMAN, RAB13, RAB1B, RAB3B, RABL2B, RABL6, RAD51D, RAMP1, RANBP6, RAP2B, RAPH1, RASL12, RASSF4, RBAK, RBM15B, RBMS1, RBP1, RCC1L, RCN1, RDH11, RECK, REEP6, RFC3, RFX5, RGL1, RGL2, RGN, RGS10, RGS2, RGS3, RGS8, RHBDD1, RHBDD3, RHOB, RHOBTB1, RHOQ, RHOXF1, RIN2, RNASE1, RNF157, RNF207, RNF217, RNF5, RPH3AL, RPL21, RPL23, RPL27, RPL27A, RPL34, RPL39, RPL3L, RPS15A, RPS17, RPS27, RPS6KA6, RRAD, RRAGD, RRH, RRM2, RSPH4A, RSU1, RTL6, RWDD2B, RXYLT1, S100A11, S100A13, S100A16, S1PR1, SAMD9, SAMD9L, SAT2, SATB1, SCAMP5, SCD, SCD5, SCG5, SCGN, SCN3B, SDC4, SEC11A, SEC22C, SELENBP1, SELENOP, SEMA4B, SEMA4C, SEMA4G, SEMA6D, SEPTIN6, SEPTIN9, SERAC1, SERPINA5, SERPINB1, SERPIND1, SERPINE1, SERPINE2, SERPINH1, SERTAD2, SETD7, SFRP4, SFXN2, SH2B1, SH3BGRL, SH3BP4, SH3PXD2A, SH3TC2, SIGLEC11, SIGLEC16, SIM1, SIPA1L2, SLC15A3, SLC16A1, SLC16A2, SLC16A4, SLC16A5, SLC16A8, SLC16A9, SLC1A4, SLC22A17, SLC22A4, SLC22A5, SLC23A2, SLC24A1, SLC25A24, SLC25A28, SLC25A45, SLC26A2, SLC29A2, SLC2A1, SLC2A11, SLC2A14, SLC2A4RG, SLC30A5, SLC31A1, SLC35A5, SLC35B3, SLC35B4, SLC35D4, SLC35E2B, SLC36A2, SLC36A4, SLC37A3, SLC38A1, SLC39A13, SLC39A8, SLC40A1, SLC44A1, SLC44A2, SLC44A5, SLC46A3, SLC47A1, SLC4A1AP, SLC4A5, SLC50A1, SLC52A3, SLC67A2, SLIT1, SLITRK4, SLITRK5, SMAD3, SMARCA1, SMIM30, SMOC1, SMS, SNCA, SNN, SNX16, SOBP, SOCS5, SORL1, SOX4, SOX6, SPARC, SPATA13, SPATA7, SPPL2B, SPRR2F, SPTLC3, SRPX, SSTR3, ST3GAL2, ST3GAL3, ST8SIA6, STAC2, STAMBPL1, STAT6, STEAP2, STK32A, STK40, STMN3, STON1, STON2, STUM, STX17, SUGP1, SULT1C4, SUSD3, SWSAP1, SYDE2, SYNE1, SYNGAP1, SYNGR1, SYT10, SYT11, SYT13, TADA3, TAGAP, TANGO6, TAP1, TAPBP, TAS2R30, TBC1D24, TBCEL, TCAIM, TCEA3, TCEAL2, TCEAL7, TCEAL9, TCIRG1, TENM4, TET1, TGIF1, THBS1, THEM4, THEMIS2, TIA1, TIE1, TIGD1, TIMP1, TINAGL1, TM9SF1, TMED10, TMEM107, TMEM120A, TMEM144, TMEM17, TMEM176A, TMEM176B, TMEM216, TMEM225, TMEM229B, TMEM40, TMEM42, TMEM45A, TMEM47, TMEM61, TMEM65, TMEM67, TMEM79, TMEM98, TMSB10, TMSB4X, TMTC1, TNFAIP1, TNFAIP2, TNFAIP6, TNFRSF14, TNFRSF1A, TNFRSF21, TNFSF4, TNNI3, TNS1, TNS3, TNXB, TOM1L2, TOR1B, TOX, TPD52L1, TPM4, TPMT, TPST1, TRABD2A, TRAF2, TRANK1, TRERF1, TRIM16, TRIM22, TRIM38, TRIM50, TRIM56, TRIM66, TRIM69, TRIM75, TRIP6, TRIQK, TRIT1, TRMT9B, TRO, TRPC1, TRPC3, TSC22D3, TSPAN15, TSPO, TSPOAP1, TST, TTC21A, TTC23, TTC27, TTC8, TTLL11, TUBA1A, TUBA4A, TUBB6, TUBGCP4, TUG1, TWSG1, TXNRD3, TYRO3, UBA7, UBE2QL1, UEVLD, UGDH, ULK4, UNC80, UQCR10, USP13, USP21, UST, UTRN, UVSSA, VASH1, VASH2, VASN, VCAN, VEGFA, VEZT, VIM, VIT, VPS26B, VSIG10, VSTM4, VTI1B, VWA3B, VWC2, WASF3, WASHC3, WDR31, WDR45, WIPF3, WNT2B, WNT5A, WNT6, WSB1, WT1, WWOX, WWTR1, YAP1, ZBED11, ZBED4, ZBED8, ZBTB2, ZBTB20, ZBTB25, ZBTB4, ZC3HAV1, ZCCHC14, ZDHHC6, ZEB2, ZFTA, ZGLP1, ZKSCAN1, ZKSCAN3, ZMAT1, ZMAT4, ZMIZ1, ZNF117, ZNF154, ZNF160, ZNF200, ZNF213, ZNF229, ZNF254, ZNF26, ZNF275, ZNF283, ZNF286A, ZNF319, ZNF34, ZNF345, ZNF37A, ZNF385B, ZNF420, ZNF429, ZNF442, ZNF471, ZNF511, ZNF514, ZNF543, ZNF546, ZNF57, ZNF573, ZNF605, ZNF621, ZNF624, ZNF655, ZNF66, ZNF671, ZNF692, ZNF711, ZNF75D, ZNF774, ZNF780B, ZNF785, ZNF789, ZNF790, ZNF793, ZNF83, ZNF836, ZNF846, ZNF862, ZNRF3, ZSCAN12, ZSCAN22, ZSCAN30, ZSCAN32, ZSWIM5
Column: 41467_2024_51185_MOESM6_ESM.xlsx-SU_4C-child_primordial_vs_primary_set_3

Paper: PMC11339373 (part 7 of 11)
